Paper: PMC8915541
Source: Rummagene, which extracts columns of genes from supplementary tables. Genes are given as human symbols even where the study used another organism, and not in the table's order.

Column: 13046_2022_2266_MOESM4_ESM.xlsx-Sheet2-gene_symbol
Caption: Additional file 4
Genes (20): FGFR4 FGF13 FGFR1 FGF11 FGF1 FGF12 FGF22 FGF5 FGF2 FGF21 FGF7 FGF18 FGF10 FGFR2 FGF14 FGF20 FGF8 FGF9 FGF17 FGFR3
